Source: Rummagene, which extracts columns of genes from supplementary tables. Genes are given as human symbols even where the study used another organism, and not in the table's order.

Genes (13): MVK, FAM107B, FGD1, POGLUT2, EGFR, PTPN14, COBLL1, SYNPO, PDZD2, HPCAL1, SLC15A4, PARN, MCCC1
Column: nihms-1988566.nxml-Table_1-SV

Genes (8): FGD1, PDZD2, PARN, FAM107B, COBLL1, SLC15A4, PTPN14, MCCC1
Column: nihms-1988566.nxml-Table_2-SV

Paper: PMC11075093
